Gene lists read by software from the paper's tables and supplementary files (Rummagene). Names were converted to human gene symbols, whatever the organism studied; row order is not kept.

Genes (9): C12orf57, C2, C3, C4A, C5, C6, C7, C9, SUPT20H
Column: ijms-25-05000.nxml-Table_8-Atom

Paper: PMC11084352
